Paper: PMC10653545
Gene lists read by software from the paper's tables and supplementary files (Rummagene). Names were converted to human gene symbols, whatever the organism studied; row order is not kept.

Column: pone.0287725.s003.docx-1-Gene
Caption: Submitted filename: Covid_Manuscript_Final-v2.docx  Click here for additional data file
Genes (5): TMPRSS2, SIGLEC7, SLC6A20, SELL, ACE
